Paper: PMC13487194 (part 1 of 6)
Source: Rummagene, which extracts columns of genes from supplementary tables. Genes are given as human symbols even where the study used another organism, and not in the table's order.

Column: 41467_2026_75364_MOESM6_ESM.xlsx-Naïve-RNA_assay_from_CITE-seq_dataset
Genes (472): CNTNAP2, PMEPA1, BCL2, CD83, UACA, FAM53B, TRABD2A, HLA-DQA2, RCSD1, BCL6, IL21R, SIAH2, ZNF853, FADS3, DAZAP2, FCRL3, RAB43, TMEM243, MVB12B, FMO5, ZNF516, RBM8A, IRS2, MAML3, GPR155, UBE2B, SOBP, RAB30, SLC49A4, KLF2, ENAH, CD69, REL, DDX6, CLMB, ZNF831, AGPAT5, CCNG2, LDOC1, ETS1, PGBD4, USP8, HEBP2, PEG10, STAP1, LNPEP, SKAP1, GPR160, CLEC4A, TMEM220, ZNF318, FCRL1, CAMK2D, P2RY14, RGS1, CD40, AREG, SRSF10, PIK3IP1, YBX3, CARMIL1, GBP2, FOXP1, ANKAR, LETM2, FAM107B, RPS19, LTA4H, SNX29, SP100, GNA12, CHMP7, FAM229B, AKAP6, PDE7B, ZNF135, IGFBP4, TCTN1, ACSM1, SSBP2, LAPTM5, CCDC69, NETO1, TCL1A, GAB1, CLEC2D, BACH2, NIBAN3, SERF2, LARGE1, IKZF2, RPL15, TGFBR2, SECISBP2L, ZNF200, OGFRL1, ITPR1, THRAP3, ZHX3, SLC2A5, CIRBP, APLP2, BZW1, CALHM6, HDGFL3, STAG3, ENG, BCL7A, STX5, HLA-DOB, AFF3, EIF1B, SSH2, APP, VAV3, HSP90AA1, IRF8, THRB, RHOH, RPS4Y1, APPL1, NOP53, TENT5C, TUBA1B, FOXO1, MXI1, DDIAS, NSMCE1, HYCC1, HVCN1, ESAM, RB1, RPL35, SATB1, GALNT6, PDE4B, ZNF667, FAM111B, TMEM123, RCN2, CA2, COL9A2, PLD5, TAPT1, XYLT1, RERE, CERK, CHD3, PNPLA7, KCNG1, SLC39A8, HLA-DRB5, EIF1, TSG101, CHPT1, DTX1, ZCCHC7, ZFP36L1, RPL13, TNFAIP3, USP12, RNASE6, GNAL, VPS37B, ELOVL5, GABARAPL1, RNMT, JUNB, SESTD1, MLLT3, IRAK3, TLE1, ITM2B, SIPA1L1, L3MBTL4, HLA-DMB, JARID2, NSMCE3, ABHD17B, MYO1B, ADARB1, SLC38A11, SNX2, RUBCNL, SCML1, WWC3, UBALD2, ARL4A, CHMP1B, BPTF, CDCA7L, SNX9, ZNF10, ZDHHC19, TRPS1, HOXB2, COA1, ISG20, UBB, MID1IP1, ZNF107, C8orf88, RPL12, DPYD, TBXA2R, C11orf58, STEAP1B, CERS6, IRF1, GNG8, RFTN1, FAM241A, FIRRM, KBTBD2, TBC1D1, CEMIP2, RPL8, TLE5, CD37, GPR18, C12orf57, NCK2, CCND3, LIX1, GALNT2, ACSM3, AP3B1, ZNF385A, TMEM71, GCNT1, DUSP6, RPS9, FOS, FAM3C, PPFIBP1, HIF1A, SLC38A1, IL4R, PLPP5, DIPK1B, DBNDD1, FCMR, ABCG1, ELL3, UXS1, SETD7, WWOX, HNRNPLL, ABCB4, CD19, KLF4, BTG2, RPS26, FTH1, SP140L, ZNF331, APBB2, SESN1, CYTIP, SDK1, CYP2R1, C12orf42, CLEC20A, ARHGAP32, CD200, SORL1, RPL10A, PRKCE, SNTG2, RPS5, LINGO3, BTG1, TPK1, SELL, HECW2, CHRAC1, COQ7, ATP10D, RBM38, PLEKHA2, MATK, PHETA1, ATF7IP, NRIP1, GNAS, TENT5A, H1-10, LAIR1, LIMD2, FCER2, ST6GALNAC3, PALM2AKAP2, CD22, SERPINB9, PELI1, POLD4, ST3GAL1, SEMA4A, NUAK2, SYT17, CD72, TSPAN13, AUTS2, CD74, MBNL1, KLHL14, HLA-DPA1, TSPO, RRM2B, PLEKHA1, MMD, SH3BP2, HLA-DMA, EIF1AY, CD79A, RASA2, DNAJB1, SGK1, SDCBP, ABCB1, SARAF, TSPAN33, ARHGAP22, STK4, RHOB, MATN1, COX4I1, ZBTB16, CEP68, SNX18, SMAP2, MGAT5, ST6GAL1, MEF2C, HNRNPK, KLF3, MMP17, SLC9A7, BLOC1S2, JAZF1, HOMER2, RRAS2, STK17B, BIRC3, EIF2AK3, JUND, LYN, LYST, RAPGEF6, SCN3A, HLA-DRB1, DTX4, PAX5, PTPRC, DSP, FAM169A, USP11, PHLDB2, YPEL5, DUSP5, PLEKHG1, STX7, TREML2, SKIL, PFDN5, RPL18A, PNRC1, PAIP2, SELENOK, NFKBIZ, CD55, NIPAL4, DGKD, TAGAP, BTLA, TPST1, WHAMM, COBLL1, IER2, IL6, CDK5R1, HLA-DRA, OTUD1, TBC1D16, ZNF677, SELENOF, EEF1D, NSD3, PCDH9, SEC62, ZNF669, FOSB, TSC22D3, DUSP1, ATP6V0A1, TLR1, BACC1, HSPA4, E2F5, KLF9, AGPAT4, COL19A1, SLC19A2, GNB4, CNN3, NUCLEOLIN, KMO, SMIM29, ELF1, HNRNPA1, AGO2, PRCP, TXNDC5, ZNF595, SYN3, CLEC2B, HHEX, UTRN, MACROD2, YPEL2, ZBTB10, TMEM263, STRADB, HLA-DQB1, ZNF791, STK17A, KHDRBS2, FAM177B, CRY1, HMGN2, GBP4, MEGF6, NCF1, SLC50A1, SH3BP5, TAF1D, ADAM28, JUN, CXCR4, IFNGR1, HMGB1, PACS1, AFF1, WNT10A, MCTP2, GYPC, TMSB10, CHL1, CCDC200, MED30, ANKRD44, MTSS1, TRAK2, TTC24, ALG13, CCR7, PHACTR1, HMCES, DDX5, CREB3L2, NSUN7, TUBA1A, SPRY1, ZCCHC10, CMTM3, FCRL5, ADK, STRBP, KRT10, IL3RA, ARMH1, HS2ST1

Column: 41467_2026_75364_MOESM6_ESM.xlsx-Naïve_MZP-RNA_assay_from_CITE-seq_dataset
Genes (468): LARP4B, CASZ1, ATAD2B, CCSER2, SP4, RPGR, WAC, C2CD5, FOXP1, XPC, USP9X, DDHD1, SESN3, NCOA3, AUTS2, GSE1, FBXO41, MDM4, CDK19, MSI2, QRICH1, PACS1, MT-ND4L, NFKB1, ARHGAP25, MAPK8IP3, ZNF407, USP47, CENPP, CHST11, RAPGEF2, TCF20, CDK14, MT-CO3, TRIO, NCOA2, KCNQ5, ABCC1, PARM1, NR3C1, GAB2, NFATC2, TAPBP, GARRE1, XKR6, SLC2A1, SLC12A2, RBM33, GTF2A1, WWOX, MLXIP, MT-ATP6, PROSER1, ITPR2, TANK, RPS6KA3, XPO7, KDM4C, IGF1R, SP2, PIGG, BTRC, UBR5, LRRC8B, SNX9, HIVEP3, ZEB1, CREBBP, ATP11B, TRAF3, AFF3, AP1S3, FOXN3, ZNF512B, ESR1, SETBP1, ITGAL, BAZ2A, UTRN, CYLD, XRN1, CDKAL1, LY75, TCF12, TRAPPC9, OAS3, PPP2R5C, INPP5D, RNF216, SEC24B, EP300, ZFAND3, USP34, ARIH1, PHC3, ITSN2, BTBD9, FLNA, TRRAP, RAB3GAP2, PPP3CA, PRRC2C, CERT1, TCP11L2, MAP4K4, CYFIP2, RAD54L2, SKI, SLC9A5, WIPF2, TSC22D2, ANKRD33B, TRIP12, WDR7, CD44, TBL1X, TXK, PIP4K2A, STAG1, ETV6, RFX3, POLR2A, RAD51B, DIP2B, ROCK1, SLC38A1, SMAP2, CEP120, ZNF33A, ZSWIM6, ZBTB20, PELI1, MT-CYB, MT-CO1, SNX29, KAT6A, LRBA, TAF2, HIVEP2, EML4, VAV3, FAM53B, SBF2, RPS6KA2, MICAL3, CCDC91, BICRAL, PPP1CB, MSH3, BCAS3, EMILIN2, LARGE1, TNRC6C, CAMK1D, ZHX2, NUP98, TAF4B, DOCK2, NR3C2, MED13, CDC14A, CSNK1G3, MARF1, ABR, FBXW7, BLK, SLC41A2, WDR26, TXNDC11, ARHGAP15, DOCK11, CHD2, ERBIN, COBLL1, FBXL17, PRKCB, ATP2B1, KLF7, ARFGEF1, TNRC6B, CRY1, WDR19, TNFAIP3, INO80D, NEK7, DIDO1, SRGAP2C, IKZF3, FARP2, HECTD4, AKNA, PAN3, FBXO11, SRPK2, DOCK8, HIPK2, CNOT6L, FNDC3A, JMJD1C, EML6, MAN2A1, MYO5A, LPP, ZNF644, MT-CO2, AKAP13, HIF1A, ITFG1, SCAPER, HYCC2, ARID4B, SIPA1L1, RICTOR, BTBD7, PPP1R16B, DTX4, PIK3CA, SSBP2, ARSB, CDC42SE2, RNF38, BLTP1, H1-4, POU2F1, NFKBID, KMT2C, NBEA, SNED1, TBC1D5, ATG7, SCAF8, PIK3C2A, EBF1, DENND1A, GRK5, GNA12, TNRC18, BCL2, DIS3L2, ARB2A, MGAT5, SREBF2, ANKRD28, CENATAC, SMG1, EFR3A, ATF7IP, INTS4, EXOC4, ATP8A1, H2BC11, SIMC1, AVL9, TET3, PIK3R5, RAPGEF1, OPA1, DOP1A, H2BC18, TTC7A, TRPM7, CBFA2T3, UBR4, SENP6, USP49, ZBTB21, ITPR1, HUWE1, MT-ND4, SMCHD1, SMYD3, ANKRD12, ZBTB16, WDR70, TAOK1, SREK1, HTT, ATG16L1, MYCBP2, ANTXR2, CCNT1, XYLT1, ELP1, SENP2, WWP2, RFFL, PPP3R1, JARID2, SIK3, MT-ND2, STIM1, SUGCT, PI4KA, PTK2, PLCG2, MAPK8, IMMP2L, GATAD2B, MAPKAPK2, MT-ND1, CMIP, BIRC6, FOXO1, CLIC4, PRDM2, MTMR10, SLC49A4, HERC1, GLS, CHD6, PLEKHG7, LENG8, ZDHHC17, ARHGAP24, DYRK1A, LCORL, FBXW4, KDM5C, VOPP1, ANKRD44, TCF7, ELMO1, MAPK1, SAMD4A, USP36, BACH2, HHAT, COG5, THADA, SEL1L3, PUM2, ADAM17, HIBCH, MED15, MKLN1, MECP2, NUP153, PPP1R12B, CMSS1, DENND4A, JADE2, ARID1B, ARID1A, FNIP1, GBF1, CELF1, NSMCE2, NPIPB5, HECTD1, PTBP2, KAT6B, TAF1, SAMD8, CYRIA, ANK3, DAB1, UBE2E2, MT-ND3, PREX1, STIM2, USP10, SCFD2, INPP5A, ATF6, NRF1, KANSL1, DOCK9, METTL16, ADK, PRKCE, RTTN, ULK4, KDM2A, AGFG1, ATXN7, FCHSD2, EEIG1, WDR20, TRPS1, RABGAP1L, MT-ND5, KCNH8, TBL1XR1, TMEM131L, USP24, WDFY4, CTNNB1, BANK1, AFG2A, PATJ, ZBTB40, CD55, MAML2, CHD1, TP53INP1, RAB11FIP1, PUM1, ADAM28, ST6GAL1, LYN, SENP5, RYBP, MT-ATP8, SLC20A2, PHLPP2, NIPBL, FBXW11, FRS2, DHFR, CCSER1, FNBP1, CR1, NCOA1, PRKD3, ATP9B, PDS5A, NAMPT, EPB41L2, MSL2, KDM3A, TMEM131, ATM, FER, GAB1, MAP3K5, PRKN, VPS13B, XPR1, KPNA5, KDM6A, NLRC5, SLC39A11, OSBPL10, RPTOR, EXOC6B, GALNT10, NAA50, PPP6R3, GALNT7, TFRC, PDE4D, ST6GALNAC3, MAP3K2, PHLPP1, MED13L, BRAF, BBS9, SP3, KLF12, XPO4, HIVEP1, RALGAPB, NSF, MTMR1, KHDRBS2, ANKRD11, CHD7, IL26, TBC1D22A, RHBDF2, ATOSA, LCOR, GNB1, PRRC2B, SPIDR, IQSEC1, HERC3, CASK

Column: 41467_2026_75364_MOESM6_ESM.xlsx-Memory-RNA_assay_from_CITE-seq_dataset
Genes (2460): VPS26C, ARMC7, ADD2, LY96, CAP1, CDK9, PRDM4, MPP7, CCND2, SH3YL1, MSRA, KATNB1, EPRS1, PSMB2, TSNARE1, LIN37, EEF1A1, KLF11, SPAG7, ACTN4, SETD3, HLX, AKR1A1, CLVS1, LCN10, ATP5F1E, ANKRD36B, ANAPC11, TMEM138, COX6C, FAM222B, NUDT18, SLC19A1, EVI2B, CRBN, ZNF281, IKZF3, LARGE2, CUTC, HMOX1, TMEM147, FERMT3, TP53INP1, MTHFD2, UTP14A, NUDT2, CISD1, PTAFR, EVA1C, UQCR11, GDE1, SPAG1, MPG, POLR2C, SCAMP3, ZYX, DAAM1, CARS1, MVP, PITPNC1, TMEM214, PSMB6, LAX1, NDUFB5, BEX2, PITPNM1, PPIA, UPP1, SVIL, CD82, THOC7, ACP5, FXN, ANKRD6, ARFGEF1, TARS1, UBL5, SIRT6, STX8, CCDC66, ZNF688, RPL41, ATP5MC3, PIK3R2, UBA3, CTSH, DHRS4L2, SCIMP, MGST3, SLFN13, COMMD8, CSTB, ATPAF1, STK38, ATP5MJ, LMNB1, SLC75A1, SLC7A1, IL2RA, DENND3, FTSJ1, ELAPOR1, HDDC2, EML6, SOWAHD, EIF2D, TDP2, DCAF4, SH3RF1, SREBF2, PPM1M, SIGMAR1, ROBO1, ACSF2, DPH5, RASSF7, DPM3, DAD1, DRG2, RDX, POP7, MLKL, SLC25A12, ANAPC16, IFIH1, PI4KB, TRIM8, PFDN6, DUSP22, CFAP68, SH3BP1, GRHPR, LRCH4, TRIM52, RBIS, HDGF, CERS4, MYL12A, PIGC, DNMT1, APOL3, DEDD, CNR2, STARD10, PCCB, SH2D3C, PPARA, ALKAL2, FNTA, TECR, ALDH9A1, EFNA4, NDUFS5, LPCAT1, CDR2, CASTOR1, KIF21B, MDFIC, SKP1, COTL1, CCT5, PPIH, DNM3, RNASEH2C, TMEM106C, ZBTB7A, SAMD12, CARD8, CD58, SAT2, ASL, RASSF3, POF1B, PIH1D1, RIC8B, PRPF6, RASSF2, ACAT1, GRK5, CNDP2, RNASEH2A, SRPK1, PSME3, CCDC71L, MRPL40, IARS2, RAB10, SNRPC, TAX1BP3, GNAI2, RPL7, PABPC4, FBXL6, CYBC1, EEIG1, MALSU1, RABIF, POLK, ECHS1, SPSB3, DPF2, MRPL49, ILK, PAPSS1, KMT5A, RPL39L, CARD16, THEM4, CXXC5, AHR, U2AF2, ATP6V0B, C2orf68, RPL27A, AARSD1, PAFAH1B3, COASY, DENND10, CTCF, XRCC5, ENO1, RASSF6, RAN, XPOT, IVD, FKBP14, MBD4, ADA, CLNS1A, BORCS7, PAXX, PTEN, PPIF, RNF167, NABP2, GSTM4, TAF12, FXYD1, NDUFB4, VAMP8, DIS3L, P4HTM, CRIP2, RORA, EGLN2, RAB9A, SLC22A15, SSBP4, OAS3, KXD1, PDE6D, ACSL1, ADCK2, ZFP1, SLC9D1, CD24, POLR2I, TMBIM6, NDUFS8, CHORDC1, DGKE, DAP, NDUFA6, RPS6KA6, PSMD13, PYCARD, ATP6V0E2, SDHD, MT-CO3, EYA2, NDUFAF3, ATP5PB, SDHAF2, TMEM154, LMO2, COL4A4, ATXN1, NT5E, TIFA, MAP3K1, GMPS, RPL34, ST13, PTTG1, PANK2, PARP3, EXOSC9, SGCB, CCSER2, DHRS13, PUS7, SEL1L3, RPLP2, PSMG1, SMS, ANK3, SCRN1, RUNX2, COPE, SLC25A6, CCT8, FLNB, IGBP1, TMBIM1, ZBTB25, UBE2G1, PCYT1A, SINHCAF, AKAP19, HSBP1L1, ZNF277, CNIH1, FLOT2, P2RX4, SNAP47, RAB3GAP2, NDUFA13, PRELID1, CASP1, NTAN1, MAPK11, ARPC1B, BIN1, MRPL20, MRPL37, TMEM238, ATP6V0E1, CCDC167, COL4A3, CAPNS1, SLC35A4, MAP4, DENND1B, TRAF4, SHISA8, RANGRF, PRDM1, BID, PDCD6IP, ERH, STMN3, VEGFB, ECH1, GSDMD, UPF3A, RER1, PSMB3, PPM1L, ATP2B4, PDLIM7, PAG1, STIP1, NTMT1, TMA7, DNM2, RPL27, ELMOD3, UNC119, TMEM126B, ZMYND11, AAMP, ASCL2, ZCRB1, YDJC, HSPA12A, CPNE5, GALT, R3HDM1, FBP1, WDR54, PMVK, MBD1, SH2B2, ABHD10, GLRX2, COXFA4, CCDC107, GOLT1B, CEBPZOS, NIF3L1, EFHD2, CIDEB, CD27, ISCU, NFE2L3, SSB, PEX3, IFI27L2, NDUFAF6, TMSB4X, ATF4, SEM1, AFMID, C3orf38, MAL, CRKL, HK1, COX7A2L, PDCD10, AHSA1, EXOSC8, ADAR, ZDHHC14, MFSD12, RPUSD4, NUB1, SRP68, PXDC1, TOMM20, PSMG4, MRPL34, STK38L, GDF7, PCNX2, TTC39C, PSMF1, RPS18, NUDT16L1, CREG1, C1QBP, ARL6IP5, C1orf35, TRPV2, DNAJC19, TMEM101, MRPL21, PAOX, RPL17, RFXANK, APMAP, COX7C, MICA, NPM1, L3MBTL3, PAGR1, PPP1R18, SFXN4, SMARCB1, MRPL55, RUNX3, PDCD5, DMAP1, DLST, KCNN4, MIF, MRPL36, SDF4, CCT6A, CCT3, SMIM7, ARL8A, DNLZ, CISD3, EPB41, DENR, TCP1, OPTN, ACADM, RFC4, ANGPTL6, ZMAT5, SUMO1, RNF19B, MCUB, GLRX3, MRPS15, PEPD, ARPC4, UQCC4, RRAGD, MRPL58, B3GALT4, RAB37, ZNF217, LCMT1, PDRG1, FBXL8, RAB33A, PMM1, NSMCE4A, NOSIP, PLA2G2D, RRP36, PPDPF, BLVRA, TRIM47, HM13, BLTP1, IL13RA1, TPI1, KATNA1, CCM2, MAP1LC3A, SYPL1, IP6K2, RELB, PRR5, DPAGT1, UBL7, PRPF31, SCARB1, SEC13, TBC1D10C, MIF4GD, PSMB8, NARF, ATG16L2, ACAA1, MLLT10, ZFTRAF1, TBC1D19, PCMT1, CABIN1, H2AC25, LTBP3, TICAM1, LIG1, WAS, NDUFB1, RTN4, CASP8, ELAC2, LY6E, SUPT20H, RTCB, GNPDA1, MCTS1, NDFIP1, ZDHHC23, GGCT, RANBP6, ATAD3C, UBQLN2, DPY30, PPP1R3F, KIFC2, TSSC4, CD99, MRPS6, DLGAP4, RABGGTA, SOD1, KLHL9, NRCAM, UBE2N, TEC, TTC12, MX2, MTA2, HCST, SERGEF, CHCHD1, RNF113A, FBRS, IRF5, NTNG1, IFIT3, NDUFA3, UQCRC1, CYFIP1, C1orf115, MRPS30, FURIN, LETMD1, TMEM14A, CAMK2G, PLEKHO1, HELLS, POLR2F, XKR8, MKKS, PA2G4, RILPL2, CRACD, CXXC1, MAP4K1, UTS2B, BABAM1, MECP2, ST14, AKAP11, PSMD14, PSAT1, LIME1, AP1G2, APBA3, RPL23A, TBXAS1, DOK3, SH3BGRL3, METTL5, VPS28, TBC1D12, WDR77, DGAT2, CHST7, TRAF2, CD48, NBN, KCNMA1, TSEN15, TRAPPC5, CCDC85B, ETFA, SKP2, PRKCD, TMEM242, CORO1A, VPREB3, CEBPB, SF3B2, SYNGR2, AP1S1, HAUS8, RDH11, MTRFR, ABCF3, SNTA1, BLK, LRSAM1, ARL6IP4, EIF3I, NDUFC2, ZNF706, TRIM37, DMGDH, PRMT2IP, ITGB7, CARM1, TRRAP, ARV1, ZMYM2, BTN3A3, PLSCR1, TXNDC9, PRR14, TIMM50, NACA, SNAI3, FAM162A, GEMIN7, EIF4ENIF1, PFKP, PHGDH, GLB1, C12orf75, UNC13D, MYO1D, NLRC5, ZNF511, CALM1, SUN2, PCBP1, EDF1, BAZ1B, RPL36A, YY1AP1, LGALS1, GATAD2A, CDIPT, RNF10, SEC11A, GABARAP, RALA, TRIO, ITGB1, AKAP8L, ECHDC2, MLX, PPP1R35, AP1S2, OLA1, SDHAF3, ZFHX3, GHITM, DNAJC9, DUSP14, MIDN, CD96, IDUA, DOK7, RP9, MBOAT7, LTA, VSIR, TMEM160, MEA1, IARS1, TMEM14C, MRPL42, NDUFB8, RHOA, AK8, GCHFR, AK3, TMCC2, CBLN3, ARFRP1, WDR83OS, EPS8L2, CASP8AP2, TMEM120B, MGAT4A, TNFRSF1B, MUC16, TMEM141, FAAH2, DDX55, ENTPD4, NUDT4, DCTD, FBXL16, THAP7, PSMA1, RNF126, CYSLTR1, C1RL, NOP2, RANBP1, SNAPC2, EIF1AD, BCAP31, MRPL38, PPP2R5C, AIP, EMB, CYB561D2, SRSF2, NDUFA8, SHLD2, ANP32B, AGPAT3, SAMHD1, PIP4K2A, NAP1L4, SND1, SLC7A6OS, HAUS1, PKM, CPT1A, PRKCI, IL23A, PIBF1, ZNHIT3, PGGHG, AGK, AMMECR1, PPP4R1, TAP1, TIMP1, DCAF7, COMMD7, MOB2, BBC3, PRDX2, TMEM11, ZNF574, PLIN2, ZBTB2, JTB, ZDHHC24, PPM1N, ZNF668, PLAG1, ELOF1, DCAF15, EIF4EBP1, NCOA1, ZNF442, RTRAF, MRPL28, ATP5F1A, S100Z, PPA2, CGAS, LYPLAL1, PBXIP1, CBX1, ICMT, KIF22, SYTL1, ATF5, PNISR, BAIAP3, STRADA, MTFP1, LEO1, RPS20, FBL, FBXO10, NDUFS6, KIF21A, PRPF39, PHAX, PGD, BTBD1, VCP, PSMA3, DIDO1, UFC1, TASL, CDC42EP3, MYD88, GOT2, TFDP1, COPS7B, YARS1, MINK1, VDAC2, GADD45GIP1, PAM, TUBB4A, CAST, SLC35E3, DNASE2, NDUFS3, POLR2E, EPHB6, NCOA7, RBX1, FGD6, IMP3, PSPH, RPS12, RABL6, NUTF2, DHRS7, OSGIN2, IL6R, CFAP36, ARID5B, LMO4, NSFL1C, MFSD1, DHX29, TMEM222, JADE2, PRIM1, RAB14, C17orf67, MRPL41, TRIM21, KLHL5, NUDT14, ATRNL1, TLCD4, MAPK12, TMEM218, OSBPL10, C11orf68, SP140, ZNF44, CTSZ, TACO1, LY86, ATOX1, HSD17B8, GLOD4, ACTR3C, DYRK1B, FBXO2, YWHAE, PRRT3, HMGA1, JUP, TLE3, CAPRIN2, ERO1A, UPF2, PHKB, METAP2, MAP3K7CL, SSBP3, COMMD4, LST1, ATP5MC2, DCP2, R3HCC1, PRORP, UBE2I, POLR3K, ORAI3, SYBU, PSMD4, ACO2, SRD5A3, KLF16, RPA2, ANO9, CD151, MAP7, RPL36, SPNS3, UVRAG, AAGAB, RAB5IF, SLC25A23, NUGGC, MRPS9, HNRNPM, ANXA2R, S100A6, RNF5, ARID3A, PIK3R6, IL7, RCE1, SULT1A1, ICE1, SHFL, IRAG2, DEK, CKAP5, MDH1, UQCRB, SLC25A43, DENND6B, IL15, ARPC5L, BCL2L12, TMOD3, ZDHHC2, ELOA, PCID2, ACAP1, NFAT5, SNRPD2, OVCA2, KLHL36, TRAPPC3, SYNC, WDR1, PCSK7, RPS28, RIOX2, ARPC5, TBC1D9, CLDND1, GTF3C6, LASP1, KAT2A, AATF, ORMDL3, H2AZ2, HPCAL1, TAPBP, VWA8, VDAC3, SLC3A2, SLC2A4RG, NTHL1, IL27RA, MXD3, NEK6, MTERF4, LIX1L, SSR3, BBLN, ASF1A, HAUS4, MRPS21, ZNF821, NSL1, CORO7, FRA10AC1, VMAC, ADRM1, KLHL42, MFGE8, SEPTIN1, MOB1A, BMPR1A, NMT1, CIAO1, ETFB, SACM1L, RNASEH2B, EPSTI1, IFI30, LRWD1, PRMT1, ITGAM, RNH1, TPT1, PYM1, MARCKS, TFRC, ADAM8, PSIP1, FAM117A, ANKRD33B, HLA-A, PTPN6, IKBKE, DDX41, UQCC3, STX11, TPM3, ESD, STK39, LRRC56, ACTB, MARCKSL1, TWF2, PSMB9, SELENOW, PASK, RPS10, TMEM156, GTF2H5, C1orf122, COPS9, KCNQ1, ANKRD10, MRM2, HAX1, CD320, MBD2, PHF1, NUDT22, NDUFA11, DNAJC5B, ELOVL1, DGKA, TFAP4, CYRIA, DHX58, TESMIN, LRPPRC, TESK2, PRPF3, ARHGEF19, TP53RK, PIN1, UBE2J1, LAMTOR4, FBXL14, HMGN4, ARHGDIB, ZBTB45, REX1BD, ZP3, NAA50, KISS1R, ATG2A, IFFO2, RALBP1, PEX16, NAA38, SNED1, MAEA, GEMIN8, SYT1, ZRSR2, MRPS23, PRIMPOL, TAF6, SH3GLB2, NFKBIE, HIGD2A, SSR4, SLC25A42, LYL1, MAP2K3, PTGES3, UGGT2, EPS15L1, PREB, CNPY3, TCEA1, CALM2, BCKDHA, SLC33A2, ATP5IF1, SLC35D2, NDUFB3, OAZ1, HOMER3, HTR3A, NDUFB2, MAZ, FAS, ABI1, BTN3A2, FABP5, HADHB, RPS4X, C5orf63, ATP5F1D, GDPD5, HSH2D, RABEPK, BORCS6, HAGHL, LMNA, TMEM87B, YBEY, NEXMIF, CLECL1, B4GALT4, SPIB, CHAD, NAA20, IRF2, MRPS31, CTSA, MRPS24, TMEM219, CKAP4, RPS14, RPS15A, SLC16A3, YTHDF2, ABT1, CLIP4, DHPS, SLC23A2, PRKACB, CASK, PIK3R5, GSPT1, PLCD1, NAPSA, HACD4, RNF187, NUP62, ELK3, ZFP36L1, WEE1, PSME1, FAM50A, PRDX1, TRIM69, SCML4, STUB1, RARA, MFNG, GTF2H4, OGT, MAP4K2, IFRD2, UQCRQ, DDX23, LCP1, NDUFA1, CHAF1A, GET3, TYMP, FLNA, PLEK, NKTR, IER3IP1, TP53, PRPF19, CMPK1, CHCHD7, LDHB, TRABD, TCF7, TRIR, PFDN4, CRTAP, MTHFD1, ARHGAP45, CORO2A, SLC35F2, NFE2L1, QDPR, OCIAD1, GAPT, FLI1, PLIN3, RIC8A, ATF1, TMTC2, DECR1, THOC2, CCDC112, HDGFL2, PARP10, NCF4, TOMM7, TEX264, ANTKMT, HHAT, ST3GAL5, EIF3G, VGLL4, FLAD1, GUK1, EED, CD53, MICOS10, VCL, SLC2A6, RELA, TUT1, LYRM2, BSG, PITHD1, EIF2S2, TMCO4, MSRB2, C19orf38, PRRC1, MRPL13, RPLP1, PREX1, HIPK2, CAPN12, JPT1, PRAF2, TAGLN2, ARHGEF2, NIPSNAP2, GFOD2, RNPEP, FAIM, CDKN2D, ATXN2L, MZT2A, CDC26, EPHX2, PRSS16, STXBP2, GOT1, NT5DC1, BUB3, ISCA2, TRIB3, ATP5MG, POLR1E, TBK1, NAGPA, GRSF1, VTI1B, MITD1, ABCF2, SLC25A11, CDK4, LRP10, PHTF2, ZNF35, HIVEP3, FDFT1, HMOX2, SERPINB6, MSC, ANXA6, LDHA, EIF2AK2, PEF1, TMED3, KRTCAP2, CEBPG, AP1S3, C1orf50, PDLIM1, MRPS16, TCAF2, USP33, JOSD2, GCLC, PPM1G, PHF6, MTIF3, RPL4, TNK1, LPAR2, AGA, MAP7D3, CHAC1, CD300A, GRINA, CFAP97, BHLHE41, GNG3, MPV17, ARHGAP31, NSUN5, HINT2, SRPK2, ARHGAP6, ANKH, MICOS13, DHRS4, HTATIP2, LPCAT4, COL18A1, KCNA3, TAL2, MED25, TMEM129, GLI4, RPLP0, YIPF1, TRAPPC4, RUVBL2, TMEM259, GYG1, ZC3H6, HDHD5, RELL2, RPS6KA4, CNBP, MGAT4B, CD70, HSD17B10, PTPRCAP, UBE2V1, CHCHD3, HLA-C, ACTR1B, UBE2M, HDAC1, LRRC8D, PHPT1, TMEM43, FOXN2, UGP2, TOX, LAGE3, SLC16A14, NDUFB7, S100A10, NT5C, COMMD3, EIF2AK1, ABHD14A, FAM219B, P2RX5, AIMP2, DRAM2, NSD2, COMTD1, GPI, LHPP, UBTF, ABITRAM, HADHA, ABHD14B, RAB34, ORMDL2, DTD1, ADGRE5, ALDH2, TOMM5, EIF3A, WWP1, AARS1, GSTK1, METTL8, CPNE3, IFITM3, H2AZ1, RASSF1, PLEKHB1, EHMT2, SNRPF, EEA1, VASP, PEX11B, CR1, POU2AF1, EEF1AKMT2, ANXA5, ATP5MK, SH2D3A, CBR3, SMDT1, HDHD3, PDCL3, TRIM73, ITPRIPL2, DLG1, VSIG1, SNX11, SUMO2, PSMB4, HTRA2, ALDOA, SLC7A6, NR1D1, EID1, CANX, RALGPS1, NECAP2, NCKIPSD, KIAA2013, PRR13, IL2RG, PTPN9, NMRAL1, RASAL3, DUS1L, TRMT9B, PMS2, RSL1D1, ATP5PO, ROCK2, ATP6V1A, SH3KBP1, COX14, DYRK4, RBBP7, RGS10, TUBB, HIKESHI, LSP1, ABCC4, ALAD, RHNO1, AK2, BCL3, UBA1, MBOAT1, MT-ND5, FRG1, MPI, ADNP, GOLPH3, NIPSNAP1, NDUFAF8, CPTP, DUSP12, KLHL22, SUB1, ACTG1, LIMS1, SNX14, HDIP1, CAMK4, NHP2, SLC1A5, TNIK, IFI6, PSMB1, TXNIP, DUT, COX7B, CORO1B, HSF1, ACP1, KLF10, SCP2, EIF4EBP2, ATP5MF, ADH5, MRPL14, EOGT, MLST8, SDHC, COMMD9, NAA80, CHMP4A, TSLIG3C, CD86, SLC52A2, NCBP2AS2, SSPN, SKA2, RPL35A, IAH1, NME6, MCM9, MRPL35, CD52, UQCRHL, PIGF, RABGGTB, KYNU, NOA1, TNIP1, OSTF1, AHNAK, XRN2, MSMO1, TMUB1, TBCA, UBL4A, MRPS35, CAPN1, PARP4, ALG3, C15orf61, R3HDM4, DTWD1, ANXA2, RPL13A, SLC61A1, ALAS1, NOB1, PHB1, TKT, NUDC, POLR2L, ZNF639, CDC14B, BFSP2, RAP1GAP2, KCNMB3, AFTPH, BFAR, EEF1B2, PPIB, MTHFS, RNASEK, SAMD10, CALHM2, TRAFD1, BAD, TMEM191C, RALY, ALDH1B1, TOMM22, ICAM1, TP53I3, PFN1, CD247, PIN4, CUTA, PPARGC1B, PYURF, C19orf53, VPS4A, DEF6, VPS9D1, HSDL2, KHDRBS1, KAT8, AIFM1, PCGF1, BATF, CRB3, PLEKHF2, SMAD2, GPRC5D, ANTXR2, COA6, PTP4A2, TMC6, FMNL1, ALKBH7, CD63, KDM2B, ATM, GRAMD1C, C12orf76, MPZL1, GIPC1, KEAP1, ARFGAP2, PARK7, KATNIP, PDLIM2, MRPL19, NAP1L1, ZNF652, NOL12, BAG2, TRIAP1, NEIL2, BTNL9, CFL2, CS, ATXN7L1, GPX4, ABCC1, MAD2L1BP, ZNF280D, KPNA4, BMI1, VPS36, PEBP1, TAF6L, MRPS12, TSFM, LTB, SRI, GPR183, PSME3IP1, RPL38, OCEL1, GNG5, MT-ND4L, IL18BP, GPR150, TSHZ2, TMEM230, PCBD1, DNASE1L1, SEC11C, CTSC, TAMM41, SNRNP35, CSNK1G3, MT-CO2, LMF2, FBXL17, LYRM4, PPIG, VIM, SLC25A24, DALRD3, NAXE, PLEKHG7, SSBP1, BANK1, PITPNA, TMEM209, GSN, PDF, NUDT5, MGMT, APEX1, HCFC1R1, ATIC, COCH, UBE2Q2, MRPL52, ACAA2, SDR16C5, EIF5A, AHCYL1, TIMM8B, SGF29, SPINT1, NDUFB9, SURF2, CLIC1, SRXN1, ARRDC1, JSRP1, CBLL1, SLX9, STAT5A, RPL14, TIAM2, KRTCAP3, GRPEL1, RTN3, ARL14EP, TEX9, POLR2G, ZMYM5, KCNK12, DPYSL2, FKBP11, POP5, KCTD17, FGD2, NOP56, TOR3A, AGTRAP, PIGH, SLC12A7, IMPDH2, GRK6, UCKL1, N4BP1, PRMT5, STOML2, DNPEP, MYO1G, DTYMK, IL5RA, MX1, RAD17, SUGT1, ANKRD13A, ZNF276, CDC14A, FAHD2B, ENO2, NOL4L, SGPP2, ALG5, NSD1, ANKRD13D, SUSD3, PPCDC, MICU2, FGF9, TCIRG1, EXOSC7, TANGO2, RPS19BP1, VPS29, GPS2, AP1M1, MIMS2, MBP, TGM2, KSR1, RPS21, KDELR2, GNAI3, RHOG, TRMU, CLPP, SMKR1, TARBP2, STX4, THEM6, ZFAND6, HLA-E, UCP2, NAAA, RAC2, EIF4B, ATP1A1, UTP3, TMEM109, PHB2, ECPAS, KLF12, GPATCH11, TMOD2, MIIP, MCRIP2, NUDCD2, GRAP, COX5B, MIS18BP1, CARD19, TNIP2, BANF1, KARS1, INTS11, THOC5, DDAH2, LYPLA2, FANCF, YIPF3, CRYL1, UBE2L3, SPSB2, AHCYL2, SMIM20, SCAMP2, DYNLL1, RAB31, PKN1, NIT1, MRNIP, TRERF1, CRACR2B, CAPZB, TRIM34, DUSP8, U2AF1L4, ETFRF1, DPH7, KCNH8, MKRN1, STAMBPL1, SF3B6, MEAF6, SMYD3, IFI35, ATP1B1, RHBDD2, TLR10, CLUH, TBCB, SERPINB1, PLEKHA8, CBR1, NIP7, CPNE1, CRYZ, COX10, DDT, ZSCAN16, SIGIRR, DYRK2, UBE2L6, PAXBP1, PGLS, PGRMC1, PSMD8, RNASET2, UNC45A, OTUB1, PPT1, SLC9B2, CFL1, VKORC1, MYG1, NFKBIA, ELAVL1, GPANK1, MRPS25, NDUFS4, TMEM185A, ANXA4, APOBEC3G, C6orf136, CSRP1, PSMA7, RAP1A, MPZL3, CLASRP, AIFM2, FNBP1, KIF5B, ARHGAP21, PSMC4, TBC1D4, ATP5PF, EGLN1, TRMT10B, RPS29, SVBP, XTBD1, MTMR14, ATP5F1C, MRPL18, PRKRA, HLA-F, LGMN, SLC25A1, CFAP298, PSMG3, B2M, TMX2, RAB5B, EYA3, COQ4, SNTB2, AQP3, NME2, LMNB2, PLAAT3, YIF1B, THEMIS2, RAD23B, DUS2, ECHDC1, PRKAG2, TES, TIMCC, SPCS1, OAS1, ITM2A, ANP32E, TMC8, ACAP3, NUBP2, VAV1, FHIP2B, SPMIP4, HDAC10, HDAC2, CDC34, SMAGP, TIA1, OGDH, SNX15, INO80E, USP3, PTRHD1, PPP2R1A, CHRNA1, ACOT4, PSME2, THYN1, LATS1, MCUR1, AKR1B1, SFXN1, NDUFS7, PTGES2, COX11, COX6B1, HSP90B1, ATP5PD, S100A11, HNRNPDL, SYNPO, SKIC8, SPCS2, COX8A, PPP6R1, CHCHD10, C16orf54, RSAD1, HNRNPH2, NDUFB11, STT3A, BRMS1, SDHB, TMEM102, TFB1M, RNF4, INAFM2, TRAP1, ALG1L2, NHERF1, ECI1, RTN4RL2, TMEM179B, PUS1, KBTBD4, RNF181, CCNG1, ACTR3, CXorf38, ABHD5, NME3, FIBP, MRPS33, UTP23, HEXD, ARL2BP, WDR41, PTGR3, SLC35B2, MYL9, RASGRP1, COPS2, MEI1, MTDH, ANAPC13, USP39, MYO1F, DCTPP1, S100A4, CLIP2, UBA5, CAB39, RPS25, ACOT8, SNX6, UBE2E1, ULK3, NAV2, CACYBP, GLIPR2, MTG1, TIMMDC1, SUCLG1, CHMP1A, RPL31, CNPY2, TXNL1, RPS2, ANXA11, CIAPIN1, NELFB, EMC9, ATP2B1, TXN2, MRPS5, RIPOR2, IER5, SMARCD2, NINJ2, CD81, PLEKHJ1, HGH1, FAHD2A, CLK2, SHMT2, RPL32, DAXX, SASH3, CRIP1, IFITM1, LAMTOR2, SLC25A20, TLR6, TNR, NICOL1, CXCR3, COA8, ENOPH1, CIBAR1, VMA22, ZDHHC18, UROD, LAT2, CCDC92, ARHGAP30, DOK1, CDK5RAP3, C10orf143, NME1, UBA7, YWHAB, BASP1, VOPP1, FAM228B, DCPS, MRPL46, TNFRSF13B, ITPK1, SGPP1, MRPS18C, TC2N, TESC, PRPSAP1, NDUFAF4, TPRG1L, RGS19, CCDC102A, FBXW5, ASAP1, PPID, RPL39, EIF2S3, CYRIB, NDUFAB1, TSPAN31, KDELR1, DCTN2, HABP4, ZFP62, METTL26, NECAB3, MRPL24, DOCK8, FDPS, NDUFA7, C1orf54, CAMK2N1, COPZ1, EXOSC1, L3MBTL2, SAMSN1, CCDC57, IFFO1, MXRA7, SQOR, CDKN2A, PKHD1L1, LRRFIP2, CCL5, ELOB, PLAAT4, CDCA7, GAPDH, MAP2K2, CIPC, AURKAIP1, PML, FLOT1, SSNA1, ISOC2, GDI2, GALNT10, ACOT13, MRPL48, NIN, ZNF524, UROS, DNAH8, PPP1R14B, ERG28, TTC1, KIF13A, NMRK1, PNKD, MRPL15, GBA1, TCEAL3, SELENOM, PERP, ZCCHC8, ZMIZ1, EPS15, FASTK, PSENEN, THAP11, SLC66A3, RAB8A, A1BG, COPS6, CRELD2, SLC37A4, RWDD1, APEH, SMUG1, TMEM273, NDUFA12, BRIX1, ETV7, MOGS, NQO2, ZNF296, SNRPA, RPS6KA1, SMIM26, LENG1, CERS2, UBAC1, MAPK8IP3, TSLIG1, ZNF14, DBP, UQCRFS1, FOLR2, RAD23A, TMEM161A, HDAC3, TRAM2, PSMB10, BCAT1, SLC6A16, ZNF581, NDUFA10, MT-ND4, FUT7, TBC1D17, PDAP1, PGAM1, LSR, MARK1, AIG1, NIBAN1, AP2S1, GCSAM, CD80, BCAS1, THAP1, KIF1C, CCT7, MRPL12, SF3A2, DSTN, SPOUT1, TRAF3IP3, CLTA, ZNHIT1, SYNGR3, FAM204A, SLC25A51, TPGS1, USP48, DYNLT2B, TMCO1, PDHA1, TP63, NMI, NFKB2, SCNM1, CMTM7, PFKM, APOO, RHBDF2, STYXL1, PLP2, AP3S1, KCNIP2, SCO2, HSPA1A, COX5A, PNPLA4, ECI2, MPHOSPH6, PRDM8, TMEM63A, NDUFA9, ECSIT, NDUFB6, EPB41L4A, NFYC, ZNF786, RPS6, PIEZO1, PATJ, MPND, SRPRB, UBXN11, CNN2, FLYWCH1, SURF1, ENDOG, USB1, ACD, PPIE, UQCRH, SLC25A13, COX6A1, EIF4E3, KRAS, JAK3, NELFA, AFDN, SHKBP1, ZNF564, MRPS18B, DGLUCY, MT-CYB, KLHL6, SAAL1, FAM24B, BTF3, SSRP1, MPHOSPH10, BCAS4, IDH3B, DYNLRB1, REXO2, TCF7L1, KDM2A, CAPN2, ALDH16A1, RNF166, MRPL51, EBI3, C2orf69, TMA16, GPR15, SPATS2, STK16, PTOV1, ATP5MC1, CYC1, NAT9, GPSM3, SF3B4, FARS2, RBCK1, GNB2, MRPS27, FBXL15, TRMT2A, CLIP1, MAP2K6, TERF2, REEP3, SMARCA4, MTLN, ARRB2, TALDO1, MRPS2, FEM1B, PPP1CA, SRD5A1, GPR25, RIOX1, EPN1, TXN, ZNF92, TMEM256, LYRM1, EIF3K, DEGS1, PSMB5, TCEAL8, TSR3, PSMD9, GPHN, PDK2, BST2, PUS7L, SLC15A4, PDSS1, RPL10, MSANTD3, BOLA2B, XAF1, RNGTT, VPS72, BOLA3, MAP1S, SNUPN, PPA1, PLSCR3, AIM2, GPS1, ARPC2, TIMM9, NCF2, ZYG11A, TSC22D4, MTO1, SEPHS2, FAM174C, DNAJC15, SYNJ2BP, COMMD6, PCED1B, YAF2, TYSND1, DESI1, HRAS, ING4, RFC2, MT-CO1, USP46, IDH3G, PGP, CLNK, RFFL, PHF23, RAPGEF1, UQCR10, NUCB1, PDCD2, NBPF15, QTRT1, GLT8D1, IDH2, LLGL2, SNAP23, PDHB, ATP5ME, CYTH4, FBXO32, SPATA33, SFR1, REXO4, IRF7, RPP25L, SLC10A3, LCP2, BET1L, IMPDH1, EIF3H, RAP2B, OST4, KIF3A, CFLAR, MCOLN2, ADPRH, UQCRC2, RALGDS, GNB1L, CBFA2T3, NCR3, UBR2, DNAJA2, PDCD2L, TRADD, SAMM50, KLHL28, ZBTB38, NRM, EHD1, PSMA5, SNX17, NMB, PIM3, DDX19B, SEC61G, PBX4, MRPL44, TOB2, RHOF, VARS1, STAT5B, MGLL, STK24, TARBP1, NPRL2, SPI1, GATD1, RPS3, MRPL43, DRG1, MAGED2, PEA15, EXOSC5, SAC3D1, METTL23, DAPK2, PSMC5, GTSF1, SDHA, VDAC1, NDUFA2, GLRX5, ATP5F1B, FTCDNL1, COA7, PIAS3, RLIG1, NIT2, RTCA, ADGRG5, PIGP, ODF2L, DDRGK1, YIF1A, HADH, FBXO44, ITGAL, NUP210, HYI, TCEAL4, HERC5, PSMC6, LGALS3, GLRX, UNG, BEX3, ANXA7, SLC25A39, CIAO3, INKA1, APBB1IP, FAM110A, N4BP3, PARM1, TMEM205, ACOT9, TMEM9, HECTD3, AUP1, IL15RA, PARP12, SLC27A3, ZNF267, NENF, SP110, AP3M2, PDE4D, EHD3, COPS5, HOPX, ZNF512, ETHE1, EPHA4, HSPA8, PTK2B, BRIP1, MRPS11, TEDC1, RBBP4, HDDC3, MRFAP1L1, PSMA6, ZFAND1, MCM5, WDR46, HPF1, TRMT112, DAP3, TMEM60, MRPS34, RCAN3, NR2C2AP, NDUFB10, FMC1, ACSF3, PPP4C, MED16, PTP4A3, PLGRKT, CAPG, GET4, RGS14, IRF3, MYO5B, MED27, PBDC1, JCHAIN, ACOT2
